Source: Rummagene, which extracts columns of genes from supplementary tables. Genes are given as human symbols even where the study used another organism, and not in the table's order.

Genes (2157): AACS, ABAT, ABCA10, ABCA5, ABCA9, ABCC3, ABCC4, ABCC8, ABCC9, ABHD2, ABHD3, ABHD6, ABI1, ABI2, ABI3BP, ABLIM1, ABLIM3, ABO, ABTB3, ACACA, ACAP2, ACO1, ACOT11, ACSS2, ACTN1, ACTR3B, ACVR1C, ACVR2A, ADAM10, ADAM12, ADAM17, ADAM22, ADAM23, ADAMTS12, ADAMTS16, ADAMTS17, ADAMTS19, ADAMTS3, ADAMTS6, ADAMTSL1, ADAMTSL3, ADARB2, ADCY1, ADCY2, ADCY5, ADCY8, ADD2, ADD3, ADGRA1, ADGRB3, ADGRF5, ADGRL2, ADGRL3, ADGRV1, ADK, ADRA1A, ADRA1B, ADTRP, AEBP2, AFDN, AFF1, AFF2, AFF3, AGAP1, AGBL4, AGTPBP1, AHRR, AIG1, AK5, AKAP1, AKAP12, AKAP13, AKAP5, AKAP6, AKAP7, AKAP9, AKT3, ALCAM, ALDH1A1, ALDH1A2, ALK, ALS2, AMOTL1, AMPH, AMZ1, ANAPC10, ANK1, ANK2, ANK3, ANKMY2, ANKRD10, ANKRD12, ANKRD13A, ANKRD18A, ANKRD26, ANKRD27, ANKRD30B, ANKRD30BL, ANKRD33B, ANKRD36C, ANKRD44, ANKRD55, ANKRD62, ANKS1A, ANKS6, ANO10, ANO3, ANO4, ANO5, ANO6, ANTXR1, ANTXR2, ANXA1, ANXA4, ANXA5, AOPEP, APBA1, APBA2, APBB2, APC, APLP2, APP, APPL2, ARAP2, ARB2A, ARFGEF2, ARFGEF3, ARGLU1, ARHGAP10, ARHGAP12, ARHGAP15, ARHGAP18, ARHGAP20, ARHGAP21, ARHGAP22, ARHGAP24, ARHGAP26, ARHGAP28, ARHGAP29, ARHGAP32, ARHGAP44, ARHGAP6, ARHGEF10L, ARHGEF28, ARHGEF3, ARHGEF4, ARID1B, ARID5B, ARL15, ARL4A, ARMC2, ARMC9, ARMH4, ARNT2, ARPP19, ARPP21, ARRB1, ARSJ, ART3, ASAP1, ASAP2, ASIC2, ASPH, ASRGL1, ASTN2, ASXL3, ATE1, ATF2, ATF6, ATG5, ATG7, ATP10A, ATP1B1, ATP2B1, ATP2B2, ATP2C2, ATP5F1E, ATP6V1H, ATP8A1, ATP8B1, ATRNL1, ATXN1, ATXN7L1, AUTS2, B3GALT2, B3GALT5, B3GAT2, B3GLCT, B4GALNT3, BAALC, BACE1, BACE2, BACH1, BACH2, BAIAP2, BAIAP3, BARD1, BARX2, BBS7, BBS9, BCAP29, BCAR3, BCAS1, BCAS3, BCAT1, BCL11A, BCL11B, BCL2, BCL2L13, BCL7C, BDNF, BICC1, BICD1, BICDL1, BLTP1, BMAL2, BMERB1, BMP2K, BMPER, BMPR1B, BMPR2, BRAF, BRI3BP, BRINP1, BRINP2, BRINP3, BTBD3, BTBD9, BTNL9, C10orf90, C12orf42, C14orf132, C14orf39, C19orf12, C1GALT1, C3orf70, C4orf50, C8orf34, C9orf72, CA10, CAB39L, CABLES1, CABP1, CACHD1, CACNA1A, CACNA1B, CACNA1C, CACNA1E, CACNA1G, CACNA1I, CACNA2D1, CACNA2D3, CACNB2, CACNB4, CACNG2, CACNG3, CADM1, CADM2, CADM3, CADPS, CADPS2, CALCRL, CALD1, CALM1, CALM2, CALN1, CALY, CAMK1D, CAMK2A, CAMK2B, CAMK2D, CAMK2G, CAMK2N1, CAMK4, CAMKK1, CAMKK2, CAMKMT, CAMTA1, CAP2, CAPN7, CAPS2, CARD11, CARMIL1, CARNMT1, CASD1, CAST, CATSPER2, CATSPERB, CBLB, CBLN2, CCBE1, CCDC14, CCDC144A, CCDC146, CCDC171, CCDC175, CCDC3, CCDC50, CCDC68, CCDC7, CCDC80, CCDC85A, CCDC88A, CCDC88C, CCDC91, CCK, CCND3, CCNH, CCNI, CCNY, CCNYL1, CCSER1, CCSER2, CD163L1, CD200R1L, CD36, CD53, CDC14A, CDC14B, CDC40, CDC73, CDCP1, CDH10, CDH11, CDH12, CDH13, CDH18, CDH2, CDH20, CDH22, CDH4, CDH6, CDH7, CDH8, CDH9, CDHR3, CDIN1, CDK14, CDK17, CDK18, CDK19, CDK6, CDK8, CDKL2, CDKL5, CDR2, CDS2, CELF1, CELF2, CELF4, CEMIP, CEMIP2, CENPC, CENPP, CEP112, CEP126, CEP162, CEP164, CEP192, CEP43, CEP63, CEP70, CEP85L, CERS4, CERS6, CFAP161, CFAP221, CFAP299, CFAP46, CHD6, CHD9, CHGA, CHL1, CHN1, CHODL, CHRM2, CHRM3, CHRNA7, CHST1, CHST11, CHST15, CHST8, CHSY3, CIT, CLASP1, CLEC2L, CLIC5, CLIP2, CLMN, CLMP, CLSTN2, CLTCL1, CMC1, CMSS1, CMTM8, CNGB1, CNIH3, CNKSR3, CNNM1, CNR1, CNTN3, CNTN4, CNTN5, CNTN6, CNTNAP2, CNTNAP3, CNTNAP3B, CNTNAP4, CNTNAP5, COBL, COBLL1, COL11A1, COL12A1, COL19A1, COL21A1, COL22A1, COL24A1, COL25A1, COL26A1, COL27A1, COL5A2, COL6A1, COL8A1, COL9A1, COX7A2L, CPE, CPED1, CPLX2, CPNE4, CPNE5, CPNE7, CPNE8, CPNE9, CPSF6, CPVL, CRACD, CRACDL, CRADD, CRB1, CREB3L2, CREB5, CREG2, CRHR2, CRIM1, CRTAC1, CRTC3, CRYL1, CRYM, CSGALNACT1, CSMD1, CSMD3, CTBP2, CTDSPL, CTNNA2, CTNNA3, CTNNAL1, CTNNB1, CTNNBIP1, CTNND1, CTTNBP2, CUBN, CUX1, CUX2, CXXC4, CXXC5, CYP46A1, CYTH1, DAB1, DAB2IP, DACH1, DAPK1, DAPK2, DAPL1, DCAF6, DCBLD2, DCC, DCHS2, DCLK1, DCLK2, DCX, DDAH1, DDR2, DECR1, DENND11, DENND1B, DENND2B, DENND4C, DENND5A, DERA, DESI2, DGKA, DGKB, DGKD, DGKG, DGKH, DGKI, DGKZ, DIAPH2, DIAPH3, DIP2A, DIP2B, DIPK2A, DIRAS2, DIXDC1, DKK2, DKK3, DLC1, DLG1, DLG5, DLGAP1, DLGAP2, DLGAP4, DMD, DMXL2, DNAH14, DNAH6, DNAH7, DNAJC1, DNAJC5G, DNAJC6, DNER, DNM2, DNM3, DOCK1, DOCK10, DOCK11, DOCK2, DOCK4, DOCK5, DOCK9, DOK5, DOK6, DOP1A, DOP1B, DPF3, DPH6, DPP10, DPP4, DPP6, DPY19L1, DPY19L2, DPY19L3, DPYD, DPYS, DPYSL3, DSCAM, DSCAML1, DSEL, DST, DTNA, DTNB, DTWD1, DYNC1H1, DYNC1I1, DYNC1I2, DYNLL1, DYRK2, DYSF, DZIP1, ECE1, EDA, EDIL3, EEF1A1, EEIG2, EEPD1, EFHD2, EFNA5, EFNB2, EFR3A, EGFR, ELAPOR1, ELAPOR2, ELAVL2, ELAVL4, ELK3, ELL2, ELOVL5, ELOVL7, EMB, EML1, EML5, EML6, ENC1, ENOX1, ENSA, ENTPD3, ENTREP2, EPB41, EPB41L1, EPB41L2, EPB41L3, EPB41L4A, EPB41L4B, EPB41L5, EPHA3, EPHA4, EPHA5, EPHA6, EPHA7, EPHB2, EPHB6, EPN2, EPS15, EPS8L2, ERBB4, ERC1, ERC2, ERCC6L2, ERG, ERN1, ESR1, ESRRG, ETV1, ETV5, EVI5, EVL, EXD3, EXOC4, EXOC6B, EXPH5, EXT1, EXTL3, FAIM2, FAM110B, FAM135B, FAM13A, FAM13C, FAM163A, FAM171A1, FAM171B, FAM3C, FAM78B, FAM81A, FAM89A, FAP, FAR2, FARP1, FARP2, FARS2, FAT1, FAT3, FBH1, FBN1, FBXL17, FBXL2, FBXL7, FBXO16, FBXO34, FBXW7, FBXW8, FCHSD2, FDFT1, FER, FER1L6, FERMT2, FEZF2, FGD4, FGD6, FGF1, FGF12, FGF2, FGFR1, FGFR1OP2, FHIP1A, FHIT, FHOD3, FIGN, FILIP1, FILIP1L, FKBP5, FLNB, FLRT2, FLT3, FMN1, FMN2, FMNL2, FMNL3, FNBP1L, FNDC3A, FNDC3B, FOCAD, FOXN3, FOXO1, FOXO3, FOXP1, FOXP2, FRAS1, FREM3, FRMD3, FRMD4A, FRMD4B, FRMD5, FRMD6, FRMPD4, FRRS1L, FRY, FRYL, FSHR, FSTL4, FSTL5, FUT8, FUT9, FXYD6, GAB1, GAB2, GABBR2, GABRA1, GABRA2, GABRA5, GABRB1, GABRB2, GABRG1, GABRG2, GABRG3, GAD1, GAD2, GALNT1, GALNT10, GALNT13, GALNT14, GALNT16, GALNT17, GALNT18, GALNT2, GALNT7, GALNTL6, GAN, GAP43, GAREM1, GARNL3, GARRE1, GAS2, GAS2L3, GAS7, GASK1B, GBE1, GCC2, GDA, GDPD5, GFOD1, GFPT2, GFRA1, GFRA2, GHR, GK, GLCCI1, GLCE, GLDC, GLIPR1, GLIS1, GLIS3, GLP2R, GLRA2, GLRA3, GLRB, GMDS, GMPS, GNA13, GNA14, GNAL, GNAO1, GNAS, GNB4, GNG2, GNG4, GNG7, GNPTAB, GOLGA8A, GOLIM4, GOLM1, GPATCH2, GPATCH8, GPC5, GPC6, GPD2, GPHN, GPM6A, GPM6B, GPR137B, GPR137C, GPR155, GPR158, GPR161, GPR63, GPRIN3, GRAMD2B, GRB14, GREB1L, GREM2, GRIA1, GRIA2, GRIA3, GRIA4, GRID1, GRID2, GRIK1, GRIK2, GRIK3, GRIK4, GRIN2A, GRIN2B, GRIN2D, GRIN3A, GRIP1, GRK3, GRM1, GRM3, GRM4, GRM5, GRM7, GRM8, GSAP, GSE1, GSG1L, GSTA4, GSTO2, GUCY1A1, GUCY1A2, GULP1, GXYLT2, GYS1, HABP4, HCN1, HCRTR2, HDAC4, HDAC9, HECW1, HERC1, HERC4, HGF, HHAT, HIBCH, HIP1, HIPK2, HIVEP1, HIVEP2, HIVEP3, HLF, HMGCLL1, HMGCR, HMGCS1, HMGN3, HNMT, HOMER1, HOMER2, HOPX, HPCAL1, HPSE2, HRH1, HRH2, HRK, HS3ST1, HS3ST2, HS3ST3B1, HS3ST4, HS3ST5, HS6ST3, HSP90AB1, HSPA4L, HTR1E, HTR2A, HTR2C, HTR7, HUS1, HYCC1, HYDIN, IDS, IFT88, IGDCC3, IGSF11, IGSF21, IL12RB2, IL1RAP, IL1RAPL1, IL1RAPL2, ILDR2, IMMP2L, INPP4B, INPP5A, INPP5F, INSR, INSYN2A, INSYN2B, INTS12, INTS6L, IPCEF1, IPO5, IQANK1, IQCJ-SCHIP1, IQSEC1, IRAG2, IRAK1BP1, ITFG1, ITGA11, ITGA4, ITGA7, ITGA8, ITGA9, ITGB8, ITM2B, ITM2C, ITPK1, ITPKA, ITPR1, ITPR2, JAK2, JAKMIP1, JAKMIP2, JAM2, JAM3, JAZF1, JCAD, JPH1, KALRN, KANK1, KANSL3, KAZN, KBTBD12, KCNA1, KCNA2, KCNAB1, KCNB2, KCNC1, KCNC2, KCND2, KCND3, KCNG3, KCNH1, KCNH5, KCNH7, KCNH8, KCNIP1, KCNIP2, KCNIP4, KCNJ6, KCNK1, KCNK10, KCNK2, KCNMA1, KCNMB2, KCNMB4, KCNN2, KCNN3, KCNQ3, KCNQ5, KCNT2, KCTD1, KCTD16, KCTD8, KDM1B, KDM7A, KHDRBS2, KHDRBS3, KIAA0319, KIAA0930, KIAA1217, KIAA1328, KIAA1549, KIAA1671, KIAA1958, KIAA2012, KIDINS220, KIF13A, KIF16B, KIF1B, KIF26B, KIF5C, KIFAP3, KIRREL3, KITLG, KLF12, KLF7, KLHDC8A, KLHL1, KLHL13, KLHL29, KLHL3, KLHL32, KLHL4, KLHL5, L3MBTL3, L3MBTL4, LAMA2, LAMA4, LAMB1, LARGE1, LARP1, LCA5, LCORL, LDLRAD3, LDLRAD4, LGI1, LGR5, LHFPL2, LHFPL3, LHFPL6, LIFR, LIMCH1, LIMS1, LIN28B, LIN7A, LINGO1, LINGO2, LIPA, LIPC, LMBRD1, LMF1, LMO3, LMO4, LMO7, LNPEP, LNX1, LNX2, LONRF2, LOXHD1, LPGAT1, LPP, LRATD1, LRCH1, LRFN2, LRFN5, LRGUK, LRIG1, LRMDA, LRP1B, LRP2BP, LRP8, LRRC1, LRRC39, LRRC3B, LRRC4C, LRRC8B, LRRK1, LRRN2, LRRN3, LRRTM3, LRRTM4, LRTM3, LSAMP, LSS, LTBP1, LUC7L3, LUZP2, LYPD6B, LYST, LZTS1, MACF1, MACROD2, MAGI1, MAGI2, MAGI3, MAL2, MALT1, MAMDC2, MAML2, MAML3, MAMLD1, MAN1A1, MAN1A2, MAN1C1, MAN2A1, MANBA, MAP1B, MAP2K1, MAP3K5, MAP4K4, MAP7, MAPK10, MAPK4, MAPK8, MARCHF1, MARCHF11, MARCHF3, MARCKS, MARK1, MARK4, MAST4, MBD2, MBD5, MBNL2, MBOAT2, MBP, MBTPS1, MCC, MCF2L2, MCHR2, MCTP1, MCTP2, MCU, MDFIC, MDGA1, MDGA2, ME1, ME3, MED12L, MED13L, MED27, MEF2A, MEF2C, MEGF10, MEGF11, MEIS2, MERTK, MET, MFSD11, MGAT4C, MGAT5, MGAT5B, MGLL, MGST1, MICAL2, MICU1, MID1, MINDY2, MITF, MKX, MLIP, MLLT3, MMD2, MME, MMP16, MNAT1, MOB3B, MOBP, MOXD1, MPDZ, MPP7, MPPED2, MRAP2, MREG, MRTFB, MSI2, MSRB3, MT-ATP6, MT-CO1, MT-CO2, MT-CO3, MT-CYB, MT-ND1, MT-ND2, MT-ND3, MT-ND4, MTA3, MTHFD2L, MTMR1, MTSS1, MTUS1, MTUS2, MXI1, MYBPC1, MYH9, MYLIP, MYLK, MYO10, MYO16, MYO1B, MYO1D, MYO5C, MYO6, MYO9B, MYOM2, MYRIP, MYT1L, N4BP2L1, NAA35, NAALAD2, NAALADL2, NACA, NAF1, NALF1, NAPEPLD, NAV3, NBAS, NBEA, NBPF11, NCALD, NCAM2, NCK2, NCKAP5, NCOA3, NCOA7, NCOR2, NDFIP2, NDRG4, NDST3, NEBL, NECAB1, NECTIN3, NEGR1, NEK1, NEK11, NEK7, NELL1, NELL2, NEO1, NETO1, NETO2, NEU3, NEURL1B, NF1, NFASC, NFAT5, NFIA, NFIB, NFIX, NGEF, NGLY1, NHS, NHSL1, NHSL2, NIN, NIPAL3, NKAIN2, NKAIN3, NLGN1, NLGN4X, NLGN4Y, NLK, NMNAT2, NMNAT3, NMT2, NOL4, NOL4L, NOS1AP, NOVA1, NOX4, NPAS3, NPFFR2, NPNT, NPSR1, NPTN, NPTXR, NPY1R, NR1D2, NR2F1, NR3C1, NR3C2, NR4A2, NR4A3, NRCAM, NREP, NRG1, NRG2, NRG3, NRGN, NRP1, NRP2, NRSN1, NRXN1, NRXN3, NSMCE2, NT5DC1, NT5DC3, NTM, NTN4, NTNG1, NTNG2, NTRK2, NTRK3, NUAK1, NUBPL, NUDT4, NUMB, NUP160, NUP93, NWD2, NXPH1, NXPH2, NYAP2, OCA2, OGA, OGT, OLFM1, OLFM2, OLFM3, OLFML2B, OPCML, OPHN1, OPRK1, OPRM1, OSBPL10, OSBPL1A, OSBPL3, OSBPL6, OSBPL9, OSTF1, OTOGL, OTUD3, OVOL2, OXCT1, OXR1, P2RX7, P2RY14, P3H2, PACRG, PACS1, PAG1, PAK1, PAK3, PAK5, PALM2AKAP2, PAM, PAPPA, PAPSS1, PAPSS2, PARD3, PARD3B, PARM1, PARP8, PARVA, PASK, PATJ, PBX1, PBX3, PCBP3, PCCA, PCDH10, PCDH11X, PCDH11Y, PCDH15, PCDH17, PCDH7, PCDH9, PCED1B, PCLO, PCMTD1, PCNX2, PCP4, PCSK2, PCSK5, PCSK6, PDE10A, PDE1A, PDE1C, PDE2A, PDE3A, PDE3B, PDE4A, PDE4B, PDE4D, PDE5A, PDE7A, PDE7B, PDE8A, PDE9A, PDGFC, PDGFD, PDIA5, PDK3, PDLIM1, PDLIM5, PDZD2, PDZRN3, PDZRN4, PELI1, PELI2, PEX5L, PFKP, PFN2, PGAP1, PGBD5, PGCKA1, PHACTR1, PHACTR2, PHACTR3, PHKB, PHLDB2, PHLPP1, PHTF2, PHYHIPL, PI4KA, PID1, PIK3C2A, PIK3C2B, PIK3CB, PIK3R1, PIP5K1B, PITPNC1, PITPNM2, PKD2L1, PKIG, PKNOX2, PKP4, PLA2G4A, PLA2R1, PLAGL1, PLCB1, PLCB4, PLCH1, PLCL1, PLCL2, PLCXD2, PLCXD3, PLD1, PLD5, PLEKHA5, PLEKHA7, PLEKHG1, PLOD2, PLP1, PLPP3, PLPP4, PLPPR1, PLS3, PLXDC2, PLXNA4, PNISR, PNPLA7, PODXL2, POSTN, POU6F2, PPARD, PPARG, PPARGC1A, PPFIA2, PPFIBP1, PPM1E, PPM1K, PPM1L, PPP1R12B, PPP1R14C, PPP1R16B, PPP1R1A, PPP1R21, PPP1R9A, PPP2R2B, PPP2R2D, PPP2R5C, PPP3CA, PPP4R4, PPP6R2, PRAG1, PRB2, PRDM8, PRELID2, PREP, PREX2, PRICKLE1, PRICKLE2, PRKAG2, PRKAR1B, PRKAR2B, PRKCA, PRKCB, PRKCE, PRKCI, PRKCQ, PRKD1, PRKDC, PRKG1, PRKG2, PRKN, PRLR, PRMT2, PRMT8, PRNP, PRR16, PRRX1, PRSS12, PRSS3, PRUNE2, PRXL2A, PSD3, PSMA1, PSME4, PTBP3, PTCH1, PTCHD4, PTGER3, PTGFRN, PTH2R, PTK2, PTK2B, PTK7, PTMA, PTN, PTPDC1, PTPN13, PTPN14, PTPN3, PTPRB, PTPRD, PTPRE, PTPRG, PTPRK, PTPRM, PTPRN2, PTPRO, PTPRQ, PTPRR, PTPRT, PTPRU, PTPRZ1, PUS7L, PXYLP1, QKI, QRFPR, QTMAN, R3HCC1L, R3HDM1, R3HDM2, RAB11A, RAB11FIP3, RAB12, RAB26, RAB27B, RAB28, RAB37, RAB3C, RAB3IP, RABGAP1, RABGAP1L, RAD51B, RALGAPA2, RALGPS1, RALGPS2, RALYL, RANBP17, RAP1GAP2, RAP1GDS1, RAPGEF1, RAPGEF2, RAPGEF4, RAPGEF5, RAPH1, RARB, RASA2, RASAL2, RASGEF1C, RASGRF2, RASGRP1, RASSF3, RASSF4, RASSF8, RB1, RBFOX1, RBFOX3, RBM20, RBMS1, RBMS3, RCAN2, RCAN3, RCSD1, REDIC1, REEP3, RELN, RERG, RETREG1, REV3L, RFC3, RFTN1, RFX2, RFX3, RGL1, RGMA, RGS12, RGS6, RGS7, RGS9, RHBDL3, RHOBTB1, RHOBTB2, RHOBTB3, RHOJ, RICTOR, RIMBP2, RIMKLB, RIMS1, RIMS2, RIMS3, RIN2, RIPOR2, RIT2, RMDN2, RNF130, RNF144A, RNF150, RNF152, RNF157, RNF182, RNF19A, RNF220, RNLS, ROBO1, ROBO2, ROBO3, ROCK2, ROR1, ROR2, RORA, RORB, RPE, RPH3A, RPL11, RPL12, RPL13, RPL14, RPL23, RPL24, RPL26, RPL31, RPL34, RPL37, RPL37A, RPL41, RPL6, RPLP1, RPS24, RPS25, RPS27A, RPS6KA2, RPS6KA3, RPS6KA5, RPS6KA6, RPS6KC1, RRAS2, RSPO2, RSPO3, RSRP1, RTN1, RTN3, RTN4, RTTN, RUNX1T1, RUNX2, RXFP1, RYBP, RYK, RYR2, RYR3, S100PBP, S100Z, SACS, SAMD3, SAMD4A, SAMD5, SANBR, SASH1, SATB1, SATB2, SCAPER, SCD5, SCG3, SCLT1, SCN1A, SCN1B, SCN3A, SCN7A, SCN8A, SCN9A, SCPEP1, SCYL2, SDCCAG8, SDK1, SDK2, SEC24D, SEL1L3, SEMA3A, SEMA3C, SEMA3D, SEMA3E, SEMA5A, SEMA5B, SEMA6A, SEMA6D, SENP6, SENP7, SEPTIN1, SEPTIN11, SEPTIN6, SEPTIN7, SERPINE2, SERPINI1, SESN3, SESTD1, SETBP1, SEZ6, SEZ6L, SFMBT2, SFXN5, SGCD, SGCG, SGCZ, SGIP1, SGK1, SGK3, SGMS1, SGPL1, SGPP2, SGSM1, SH3D19, SH3GL2, SH3GL3, SH3KBP1, SH3PXD2A, SH3RF1, SH3RF2, SH3RF3, SHC3, SHC4, SHISA6, SHISA9, SHROOM3, SHTN1, SIDT1, SIK2, SIK3, SIPA1L1, SIPA1L2, SKAP1, SKAP2, SKIC3, SLAIN2, SLC12A2, SLC12A8, SLC16A10, SLC16A7, SLC18B1, SLC1A1, SLC1A2, SLC1A3, SLC20A1, SLC22A10, SLC22A23, SLC22A24, SLC22A25, SLC22A6, SLC22A8, SLC22A9, SLC23A2, SLC24A2, SLC24A3, SLC24A4, SLC25A13, SLC26A4, SLC2A13, SLC30A3, SLC30A4, SLC35F1, SLC35F3, SLC35F4, SLC35F5, SLC36A1, SLC38A1, SLC38A11, SLC38A6, SLC39A10, SLC39A11, SLC41A2, SLC44A1, SLC44A5, SLC4A4, SLC4A8, SLC5A8, SLC60A1, SLC6A1, SLC6A17, SLC7A8, SLC8A1, SLC8A3, SLC8B1, SLC9A9, SLC9C1, SLCO2A1, SLCO3A1, SLF1, SLIT1, SLIT2, SLIT3, SLITRK5, SLX4IP, SMAD3, SMAP1, SMARCA2, SMARCC1, SMARCD3, SMG6, SMIM17, SMURF1, SMYD1, SMYD2, SMYD3, SNAP25, SNCA, SNCAIP, SND1, SNED1, SNRPN, SNTB1, SNTB2, SNTG1, SNTG2, SNX25, SOBP, SOCS5, SORBS1, SORBS2, SORCS1, SORCS2, SORCS3, SORL1, SOS1, SOX5, SOX6, SPAG16, SPAG6, SPARCL1, SPATA6L, SPATS2, SPATS2L, SPECC1, SPEF2, SPHKAP, SPIDR, SPOCK1, SPOCK3, SPON1, SPOPL, SPRED1, SPTBN1, SPTSSB, SQLE, SRCIN1, SREBF2, SRGAP1, SRGAP2, SRGAP2B, SRGAP3, SRPK1, SRPK2, SRRM4, SSBP2, SSBP3, SSTR2, ST18, ST3GAL1, ST3GAL5, ST3GAL6, ST6GAL1, ST6GAL2, ST6GALNAC3, ST6GALNAC5, ST7, ST8SIA1, ST8SIA3, ST8SIA4, ST8SIA5, STAC2, STAG1, STAMBPL1, STARD13, STAT3, STAT4, STAU2, STEAP2, STIM1, STK32B, STK32C, STK38L, STK39, STMN1, STMN2, STOX2, STPG2, STRADB, STRBP, STT3B, STUM, STX18, STX1A, STX8, STXBP1, STXBP4, STXBP5, STXBP5L, STXBP6, SUB1, SUCLA2, SULF1, SULF2, SUPT3H, SUSD1, SUSD4, SV2B, SVOP, SWAP70, SYBU, SYN2, SYN3, SYNDIG1, SYNJ1, SYNJ2, SYNPO2, SYNPR, SYT1, SYT10, SYT14, SYT17, SYT6, SYT7, SYT9, SYTL2, TACC1, TAFA1, TAFA2, TAFA5, TANC2, TBC1D1, TBC1D22A, TBC1D4, TBCD, TBK1, TBL1X, TBR1, TCAIM, TCERG1L, TCF12, TCF20, TCF4, TCF7L2, TDO2, TEAD1, TENM1, TENM2, TENM3, TENM4, TESC, TESK2, TESPA1, TET2, TEX2, TGFB2, THEMIS, THRB, THSD7A, THSD7B, THUMPD2, TIAM1, TIAM2, TIGAR, TIMP2, TIMP3, TLE4, TLK1, TLL1, TLN2, TM7SF3, TMEFF2, TMEM108, TMEM117, TMEM131, TMEM131L, TMEM132B, TMEM132C, TMEM132D, TMEM144, TMEM150C, TMEM163, TMEM178A, TMEM178B, TMEM196, TMEM200A, TMEM232, TMEM244, TMEM59L, TMEM64, TMEM65, TMOD1, TMOD2, TMSB10, TMTC1, TMTC2, TMTC4, TNFRSF19, TNIK, TNNT2, TNR, TNRC6A, TNRC6B, TOM1L1, TOP6BL, TOX, TOX2, TOX3, TPBG, TPD52, TPD52L1, TPK1, TPMT, TPP2, TPST1, TPT1, TRABD2A, TRAK1, TRAM2, TRANK1, TRAPPC9, TRDMT1, TRERF1, TRHDE, TRIB2, TRIM2, TRIM22, TRIM37, TRIM44, TRIM5, TRIM54, TRIO, TRMT9B, TRPC3, TRPC4, TRPC5, TRPC6, TRPC7, TRPM2, TRPM3, TRPM7, TRPS1, TSGA10, TSHZ1, TSHZ2, TSHZ3, TSPAN13, TSPAN18, TSPAN5, TSPAN9, TSPOAP1, TTBK2, TTC28, TTC3, TTC39B, TTC39C, TTC6, TTC7B, TTLL11, TTLL7, TTN, TUB, TUBA1B, TULP4, TUSC3, TUT4, TWIST2, TXK, TYRO3, TYW1, TYW1B, UBAC2, UBE2E2, UBE2E3, UBE2QL1, UBE3A, UBE3D, UBE4B, ULK2, UMAD1, UNC13A, UNC13B, UNC13C, UNC5C, UNC5D, UPP2, UQCRB, USP12, USP24, USP3, USP33, USP43, USP54, USP6NL, UST, UTRN, VAT1L, VAV2, VCAN, VEGFC, VGLL4, VIPR2, VKORC1L1, VOPP1, VPS13A, VPS13C, VPS13D, VPS41, VPS50, VSNL1, VSTM2A, VSTM2B, VWA3A, VWA8, VWC2, VWC2L, WAC, WASF1, WASF3, WBP1L, WDPCP, WDR19, WIPF2, WLS, WNT3, WSB1, WSCD2, WWC2, WWOX, WWP1, XKR4, XKR6, XKR7, XPO1, XYLT1, YPEL2, ZBBX, ZBTB16, ZBTB20, ZBTB46, ZBTB7C, ZC3H14, ZDHHC14, ZDHHC17, ZDHHC2, ZEB1, ZEB2, ZFAND4, ZFHX2, ZFHX3, ZFP64, ZFPM2, ZFR, ZFR2, ZFYVE28, ZFYVE9, ZHX2, ZMAT4, ZMYND8, ZNF235, ZNF292, ZNF365, ZNF385B, ZNF385D, ZNF423, ZNF483, ZNF516, ZNF518A, ZNF536, ZNF589, ZNF608, ZNF675, ZNF697, ZNF704, ZNF804A, ZNF804B, ZNF827, ZNF831, ZNF98, ZRANB3, ZSWIM6
Column: 41586_2025_9534_MOESM3_ESM.xlsx-Supplementary_Table_15-Supplementary_Table_15_DEGs_of_Excitatory_Neurons_in_snRNAseq_Dataset

Genes (276): ABCB1, ABI2, ADGRL2, ADGRV1, AEBP2, AGAP1, ANKRD30BL, ANKRD36B, ANKRD36C, ANKUB1, ARHGEF28, ARL15, ARL17B, ARPP19, ASTN2, ATP2B1, ATP2B4, BASP1, BCL2L14, BICD1, CACNA1A, CACNA1B, CACNA1C, CACNA2D1, CACNB4, CADM1, CALM1, CALM2, CAMK2D, CAMK2G, CAMK2N1, CAMK4, CAP2, CBLN2, CCDC171, CCDC3, CCDC88A, CCNH, CDH12, CDH18, CDH4, CDH9, CDHR3, CELF4, CERS4, CGGBP1, CHD9, CHN1, CHRM3, CHST9, CLIP2, CLSTN2, CNTN5, CNTNAP2, CNTNAP5, COL5A2, CPNE4, CREG2, CRIM1, CRLF3, CTNNA3, DCC, DGKB, DIAPH2, DLC1, DNAH14, DNAH6, DOK6, DPP10, DST, DTNA, DYNC1I1, EIF1, ELAVL2, ENC1, ENTREP2, EPB41L2, EPHA5, ERBB4, ETV5, FAM135B, FHIT, FILIP1L, FLRT2, FMN1, FOXN3, FSTL4, FSTL5, GABRG3, GALNT13, GALNTL6, GAREM1, GHR, GLCE, GNAL, GPC6, GRIA4, GRID2, GRIP1, GRM3, GRM8, HIVEP2, HIVEP3, HOMER1, HOPX, HS6ST3, IL1RAPL1, IL1RAPL2, IL7, INPP4B, KAZN, KCND2, KCNH7, KCNQ3, KCTD1, KCTD16, KCTD8, KIAA1217, KIAA1549L, KLHL29, L3MBTL4, LAMA2, LARGE1, LCA5, LHFPL6, LMO4, LRMDA, LRP1B, LRRC4C, LRRC8B, LRRTM3, LRRTM4, LRTM1, LSAMP, MACF1, MACROD2, MAGI3, MAN1A1, MARCHF1, MBOAT2, MCF2L2, MCTP1, MEIS2, MGST1, MLIP, MT-ATP6, MT-ND3, MTSS1, MYRIP, NCOA1, NDST3, NECTIN3, NELL1, NLK, NOVA1, NRG1, NRGN, NTNG1, OLFM1, OPCML, P2RY12, P2RY14, P4HA3, PCDH11Y, PCDH15, PCDH7, PDE3B, PDE5A, PDE7B, PDGFD, PDXDC1, PDZD2, PDZRN4, PID1, PIK3R1, PLCB1, PLCH1, PLXDC2, PNPLA7, POU6F2, PPFIA2, PRICKLE1, PRKAG2, PRKCA, PRKD1, PRR16, PRSS51, PRUNE2, PTGR1, PTPRK, PTPRM, PTPRO, PTPRR, PTPRT, RAB11A, RAB27B, RAP1GAP2, RAPH1, RASGRF2, RCAN2, REDIC1, RERG, RFTN1, RGS7, RHBDL3, RIT2, ROBO1, ROBO2, RORA, RORB, RPL26, RPLP1, RPLP2, RPS27A, RTN4, RXFP1, RYR2, SCAI, SCAPER, SDK1, SELENOW, SEMA3A, SERPINE2, SFMBT2, SGCZ, SGSM1, SHC3, SIPA1L1, SLC22A10, SLC22A24, SLC22A25, SLC24A2, SLC35F1, SLC44A5, SLIT1, SMAP1, SNAP91, SNED1, SNTG1, SORBS2, SOS1, SOX5, SPOCK1, SPRED1, SPRED2, SRRM3, ST6GALNAC3, STRADB, STXBP6, SUMF1, SV2B, SYNPR, TAFA1, TANC2, TENM3, TENM4, TESPA1, TFDP2, THSD7A, TIAM1, TMEFF2, TMEM132C, TMEM178B, TMTC2, TNIK, TNRC6A, TOMM20, TOX, TRIM9, TSHZ2, UBE3A, WWOX, ZEB1, ZFPM2, ZFYVE28, ZNF804A
Column: 41586_2025_9534_MOESM3_ESM.xlsx-Supplementary_Table_15-Unnamed_9

Genes (196): ABCB1, ADCY9, AEBP2, AFF3, AGAP1, ANKRD30BL, ANKRD36, ANKRD36C, ANKUB1, ARL15, ARPP19, ASTN2, ATP2B1, BASP1, BCL2L14, BICD1, BNIP3L, CACNA1A, CACNA1B, CACNA1C, CADM1, CADPS, CALM1, CALM2, CAMK2D, CAMK2G, CAMK2N1, CCDC3, CCDC88A, CCND3, CDH10, CDH12, CDH9, CELF4, CERS4, CGGBP1, CHST9, CLIP2, CLSTN2, CNTN5, CNTNAP2, CREG2, CRLF3, CTIF, CTNNA3, DCC, DNAH14, DNAH6, DOCK2, DPP10, DRC2, DYNC1I1, ELAVL3, ENC1, ENTREP2, ETV5, FILIP1L, FLRT2, FMN1, GALNT13, GALNTL6, GNAS, GPC6, GPSM2, GRIN1, GRIP1, GRK3, GRM3, GRM8, HIVEP3, HS3ST4, HS6ST3, HSPA12A, IGSF10, IL7, INPP4B, KAZN, KCNB2, KCND2, KCNH5, KCNQ3, KIAA1217, KLHL28, KLHL29, KSR2, LCA5, LHFPL6, LRP1B, LRRC4C, LRTM1, LSAMP, MACF1, MACROD2, MAGI3, MAK, MAML3, MAN1A1, MAPK10, MARCHF1, MCF2L2, MCTP1, MGST1, MKLN1, MLIP, MROH1, MT-ATP6, MT-ND3, MTCP1, MYRIP, MYT1L, NEK1, NLK, NOVA1, NRG1, OLFM1, OPCML, OPRM1, OTOGL, P2RY12, P2RY14, P4HA3, PCDH7, PDE5A, PDXDC1, PDZRN4, POU6F2, PPP2R3A, PRKAG2, PRSS51, PRUNE2, PTGR1, PTPRK, PTPRN2, PTPRT, RAB11A, RAD9A, RAP1GAP2, RAPH1, RBFOX3, REDIC1, RERG, RFTN1, RFX4, RHBDL3, RHD, RIT2, RORA, RORB, RSRP1, RTN4, RYR2, SCAPER, SDK1, SEMA3A, SGSM1, SHOC1, SLC22A24, SLC22A25, SLC24A2, SLC35F1, SLC35F3, SLF1, SLIT1, SNAP91, SNED1, SNRPN, SNTG1, SOX5, SPAG16, SPARCL1, SPOCK1, SPOCK3, SPRED1, SPRED2, SRRM3, SRSF7, STRADB, SYN3, SYNPR, TENM4, TESPA1, TFDP2, THSD7A, TIMP3, TNRC6A, TOMM20, TOX, TSHZ2, TTC7B, UBE3A, UBE4B, VPS53, WSB1, ZEB1, ZFPM2, ZFYVE28
Column: 41586_2025_9534_MOESM3_ESM.xlsx-Supplementary_Table_15-Unnamed_18; 41586_2025_9534_MOESM3_ESM.xlsx-Supplementary_Table_16-Unnamed_18

Genes (29): ANKRD36B, ARL17B, ATRNL1, CBLN2, CCBE1, CNTN5, ERBB4, HS3ST4, KCND2, LRRTM3, MAN1A1, MEIS2, MLIP, NDST3, NELL1, NRG1, PEBP1, PLCB1, PTPRO, QKI, RBFOX3, RPS27A, SGCZ, SLC1A2, SLC8A1, SPARCL1, WWOX, ZDHHC11B, ZEB1
Column: 41586_2025_9534_MOESM3_ESM.xlsx-Supplementary_Table_15-Unnamed_27

Genes (205): ABCB1, ADGRL2, AEBP2, AGAP1, ANKRD30BL, ANKRD36B, ANKRD36C, ANKUB1, ARL15, ARL17B, ARPP19, ASTN2, ATP2B1, BASP1, BCL2L14, BICD1, CACNA1A, CACNA1B, CACNA1C, CADM1, CALM1, CALM2, CAMK2D, CAMK2G, CAMK2N1, CAMK4, CCDC171, CCDC3, CCDC88A, CCND3, CCNH, CDH12, CDH9, CDHR3, CELF4, CERS4, CGGBP1, CHST9, CLIP2, CLSTN2, CNTN5, CNTNAP2, CNTNAP5, CREG2, CRLF3, CTNNA3, DCC, DNAH14, DNAH6, DOK6, DPP10, DRC2, DST, DYNC1I1, ELAVL3, ENC1, ENTREP2, ETV5, FHIT, FILIP1L, FLRT2, FMN1, FOXN3, FSTL5, GALNT13, GALNTL6, GHR, GNAL, GPC6, GPSM2, GRIA4, GRIN1, GRIP1, GRM3, GRM8, HIVEP3, HOMER1, HS6ST3, HSPA12A, IGSF10, IL7, INPP4B, KAZN, KCNB2, KCND2, KCNH5, KCNH7, KCNQ3, KIAA1217, KLHL28, KLHL29, L3MBTL4, LAMA2, LCA5, LHFPL6, LMO4, LRP1B, LRRC4C, LRRTM4, LRTM1, LSAMP, MACF1, MACROD2, MAGI3, MAK, MAML3, MAN1A1, MARCHF1, MCF2L2, MCTP1, MEIS2, MGST1, MLIP, MT-ATP6, MT-ND3, MTCP1, MYRIP, NDST3, NECTIN3, NEK1, NELL1, NLK, NOVA1, NRG1, NRGN, OLFM1, OPCML, OTOGL, P2RY12, P2RY14, P4HA3, PCDH7, PDE5A, PDE7B, PDXDC1, PDZD2, PDZRN4, PID1, PLCB1, POU6F2, PRKAG2, PRKCA, PRSS51, PRUNE2, PTGR1, PTPRK, PTPRN2, PTPRT, RAB11A, RAB27B, RAP1GAP2, RAPH1, RBFOX3, REDIC1, RERG, RFTN1, RHBDL3, RIT2, ROBO1, ROBO2, RORA, RORB, RSRP1, RTN4, RYR2, SCAPER, SDK1, SEMA3A, SERPINE2, SGSM1, SLC22A24, SLC22A25, SLC24A2, SLC35F1, SLIT1, SNAP91, SNED1, SNRPN, SNTG1, SOX5, SPARCL1, SPOCK1, SPOCK3, SPRED1, SPRED2, SRRM3, STRADB, STXBP6, SYNPR, TENM4, TESPA1, TFDP2, THSD7A, TIMP3, TNRC6A, TOMM20, TOX, TSHZ2, UBE3A, WSB1, WWOX, ZEB1, ZFPM2, ZFYVE28, ZNF804A
Column: 41586_2025_9534_MOESM3_ESM.xlsx-Supplementary_Table_15-Unnamed_36

Genes (152): ABCB1, ADAMTS2, ADCY9, AEBP2, AFF3, AGAP1, AMPH, ANKRD30BL, ANKRD36, ANKRD36B, ANKRD36C, ANKUB1, ANO3, ARL15, ARL17B, ARPP19, BASP1, BCL2L14, CABP1, CADM1, CALM1, CALM2, CAMK2D, CAMK2N1, CCND3, CDH12, CEP126, CGGBP1, CHST9, CLSTN2, CNTN5, CNTNAP5, CRLF3, CTNNA3, DCDC1, DGKG, DOCK2, DPYD, DRC2, DYNC1I1, EIF1, ENC1, ERC1, ETV5, FILIP1L, FMN1, GPSM2, GRK3, HIVEP3, HSPA12A, HTR1E, IGF1R, IGSF10, IL7, INPP4B, JAK2, KAZN, KCNH5, KCNQ3, KIF13A, KLHL29, KSR2, LAMA2, LCA5, LRRC4C, LRTM1, MACROD2, MAGI3, MAML2, MAML3, MARCHF1, MCF2L2, MCTP1, MGST1, MKLN1, MLIP, MT-ATP6, MT-CO1, MT-CYB, MT-ND3, MYOM2, MYRIP, NCOA1, NEK11, NELL1, NRG1, NRGN, NRP1, OPCML, OPRM1, OTOGL, P2RY12, P2RY14, PCDH11Y, PDE5A, PDGFD, PDXDC1, PDZRN4, PLCB1, PLXDC2, PPP2R3A, PRKAG2, PRSS51, PTGR1, PTMA, PTPRK, PTPRT, RAB11A, RAD9A, RALYL, RAPH1, REDIC1, RERG, RFX3, RIT2, RORA, RPLP2, RPS6KC1, RTN4, SCAPER, SDK1, SGCD, SIPA1L3, SLC22A24, SLC22A25, SLIT1, SNAP91, SNED1, SNTG1, SORBS2, SOX5, SPARCL1, SPOCK1, SPOCK3, SPRED1, SPRED2, SRRM3, ST6GALNAC5, STRADB, SYN3, TENM3, TENM4, TFDP2, THSD7A, TJP1, TMTC1, TRPC6, TRPM3, UBE3A, USP9Y, WIPF3, ZEB1
Column: 41586_2025_9534_MOESM3_ESM.xlsx-Supplementary_Table_15-Unnamed_45

Genes (229): ABCB1, ABHD2, ABI2, ABLIM2, ACTR2, ADAMTS2, ADCY9, ADGRV1, AEBP2, AFF3, AGAP1, AKAP8L, ANGPT2, ANKRD30BL, ANKRD36, ANKRD36B, ANKRD36C, ANKUB1, ARL15, ARL17B, ARPP19, ATP2B1, ATP2B4, ATXN7L1, BASP1, BCL2L14, CA10, CACNA1A, CACNA1B, CACNA1C, CACNA2D3, CADM1, CALM1, CALM2, CAMK2G, CAMK2N1, CCDC141, CCDC171, CCDC3, CCDC88A, CCDC92, CCNH, CDH12, CDH13, CDH4, CDHR3, CELF4, CERS4, CGGBP1, CHST9, CLIP2, CLSTN2, CNGB1, CNTN5, CREG2, CRLF3, CTIF, CTNNA3, CUX1, CUX2, DCC, DDX5, DGKG, DNAH14, DNAH6, DNER, DRC2, ECE1, ELAVL3, ENC1, ENO4, ENTREP2, FBXW7, FGF1, FILIP1L, FOXN3, FRMD4A, FSTL5, GALNT13, GAP43, GLCE, GLS, GPC6, GRID2, GRIN1, GRM8, GSE1, GTF2IRD1, GULP1, HIVEP3, HOMER1, HSPA12A, IGF1R, IGSF10, IL7, KAZN, KCND3, KCNMB2, KCNQ3, KCTD8, KIAA1217, KLHL28, KLHL29, KSR2, L3MBTL4, LAMA2, LCORL, LHFPL6, LMO4, LRMDA, LRRC4C, LRTM1, MACF1, MACROD2, MAK, MAN1A1, MAN1C1, MCF2L2, MGAT5B, MGST1, MLIP, MT-ATP6, MT-CO1, MT-CYB, MT-ND3, MTCP1, MTUS2, MYRIP, MYT1L, NEK1, NELL1, NLK, NOVA1, NRG1, NRGN, NRN1, OLFM1, OTOGL, P2RY12, P2RY14, P4HA3, PCDH7, PCSK2, PDE4B, PDE5A, PDE7B, PDXDC1, PDZD2, PDZRN4, PEX5L, PIK3R1, PLCB1, PLCH1, PRKAG2, PRSS51, PRUNE2, PTGR1, PTPRK, PTPRN2, PTPRT, RAB11A, RAD9A, RAP1GAP2, RAPH1, RARRES1, RBFOX3, RCAN2, REDIC1, RERG, RFTN1, RFX4, RGS4, RHBDL3, RIT2, RNF130, ROBO1, ROBO2, RORA, RORB, RPS6KA5, RTN4, SCAI, SCAPER, SELENOW, SGSM1, SH3PXD2A, SLC24A2, SLCO3A1, SLF1, SLIT1, SNAP91, SNED1, SNRPN, SNTG1, SOX5, SPARCL1, SPOCK1, SPRED1, SPRED2, SPTBN4, SRRM3, SRSF7, STRADB, SUMF1, SV2B, SYN3, SYNPR, TENM4, TESPA1, TFDP2, TIMP3, TMEM132C, TMEM132D, TMTC1, TNRC6B, TOMM20, TOP6BL, TRPM3, TSHZ2, TTC7B, UBE3A, VPS53, WIPF3, WSB1, ZEB1, ZFPM2, ZFR2, ZFYVE28, ZNF780B
Column: 41586_2025_9534_MOESM3_ESM.xlsx-Supplementary_Table_15-Unnamed_54

Genes (163): ABCB1, ABLIM2, ADCY9, ANKRD30BL, ANKUB1, ANXA1, ASIC2, ATG7, BASP1, BCL2, BCL2L14, BNIP3L, BRINP1, BRINP3, CACNA1A, CACNA1B, CALM1, CALM2, CALM3, CCNI, CCSER1, CDK14, CGGBP1, CHST9, CLIP2, CLSTN2, COL12A1, CREG2, CRLF3, CRTC1, CTNNA3, CUX1, DDX5, DNAH6, DOK6, EIF1, ENSA, EPB41, EXT1, FBXW7, FILIP1L, GAP43, GLS, GNAS, GPC6, GPM6B, GPR158, GPSM2, GRIA1, GRIN1, HCN1, HHIP, HIVEP2, HSD17B12, IL1RAPL1, IL7, IMMP2L, IQCJ-SCHIP1, KANSL1L, KLHL28, LINC02210-CRHR1, LMO4, LRRC4C, LRRTM4, LRTM3, MACROD2, MAK, MGAT5B, MGST1, MLIP, MT-ND3, MTCP1, MYT1L, NCALD, NCAM2, NLK, NOVA1, NRGN, NRN1, NRSN1, NRXN3, OLFM1, OPRM1, OTOGL, P2RY14, P4HA3, PCDH11Y, PDE1A, PDE5A, PDXDC1, PDZRN4, PFN2, PHLDB2, PIK3R1, PLXDC2, PNPLA7, PRKAG2, PRSS51, PTGR1, PTPRK, PTPRN2, PTPRT, RAB11A, RAP1GAP2, RASA1, RBFOX3, REDIC1, RFX3, RGS4, RGS6, RHBDL3, RHOBTB2, ROBO2, RPS6KA2, SCAPER, SCN9A, SELENOW, SEPTIN7, SGCD, SGSM1, SHISA9, SIPA1L3, SLC22A24, SLC22A25, SLC22A6, SLC22A8, SLC35F3, SLC38A11, SLC3A1, SLC44A5, SLC5A4, SLCO3A1, SNED1, SPRED1, SPRED2, SRRM2, SRRM3, ST6GAL2, STMN1, STMN2, STRADB, SV2B, SYN3, THY1, TIMP3, TMEM132D, TMEM179, TMSB10, TOP6BL, TRIM9, TTC9B, TTN, TUBA1B, UBE3A, UGP2, UNC13C, UST, VPS53, WSB1, WWOX, ZNF385D, ZNF804B, ZNF91
Column: 41586_2025_9534_MOESM3_ESM.xlsx-Supplementary_Table_15-Unnamed_63

Genes (259): ABCB1, ABR, ACTN1, ACTR2, ADAMTS16, ADCY9, ADGRL1, AEBP2, AGAP1, AKAP8L, ALCAM, ANKRD30BL, ANKRD36, ANKRD36B, ANKRD36C, ANKUB1, ARHGAP20, ARL15, ARMC9, ASIC2, ATG7, ATP2B4, B4GALNT3, BASP1, BCL2L14, BEX3, BMPER, BNIP3L, BRINP1, CA10, CACNA1A, CACNA1B, CACNA1C, CACNA2D3, CADM1, CADPS, CALM1, CALM2, CALN1, CAMK1D, CBLN2, CCDC171, CCNI, CCNY, CDH13, CDHR3, CERS4, CERS6, CGGBP1, CLIP2, CLSTN2, CMIP, CNR1, CNTN1, COBL, COL22A1, CRLF3, CRTC1, CSGALNACT1, CTIF, CTNNA3, CUX2, DAPK1, DCDC1, DGKB, DGKG, DPP6, DTNB, DUSP16, ELAVL3, ENSA, EPHB6, ETV5, EXT1, FAM13A, FBXW7, FGF1, FGF14, FILIP1L, FOXN3, FOXP2, GALNT16, GALNT18, GALNTL6, GPSM2, GRID1, GRID2, GRIK4, GRIN1, GSE1, GTF2IRD1, HDAC9, HHIP, HIVEP3, HMGCS1, HSD17B12, HSPA12A, HTR1E, IDS, IL1RAP, IL7, INPP4B, IQCJ-SCHIP1, IQSEC1, KANSL1L, KCNAB1, KCTD8, KIF13A, KIRREL3, KLHL28, KLHL29, KSR2, LAMA2, LCA5, LINC02210-CRHR1, LMO4, LRBA, LRRK1, LRRN3, LRRTM3, LRTM1, LRTM3, MACF1, MACROD2, MAK, MAN1C1, MAPK10, MCF2L2, MCTP1, MGAT5B, MGST1, MICAL3, MKLN1, MSMO1, MT-ND2, MT-ND3, MTCP1, MTUS2, MYRIP, MYT1L, NCALD, NFASC, NFIC, NMNAT2, NOVA1, NPIPB5, NREP, NRG1, NRN1, OLFM1, OPCML, OPRM1, OTOGL, P2RY12, P2RY14, P4HA3, PCDH11X, PCDH11Y, PDE4DIP, PDE5A, PDXDC1, PHLDB2, PIK3R1, PLXDC2, PLXNA2, PNISR, PNPLA7, PPP1R16B, PPP2R3A, PRKAG2, PRKCE, PRSS51, PRUNE2, PTCHD4, PTGR1, PTPRK, PTPRN2, R3HDM2, RAB11A, RAP1GAP2, RAPH1, RBFOX1, RBFOX3, REDIC1, RFC3, RFX3, RGS6, RHBDL3, RIT2, ROBO2, RORA, RPA3, RPL37A, RPS6KA2, RPS6KA5, RTN4RL1, RUNX2, SCAPER, SCN1A, SELENOW, SEPTIN7, SEPTIN9, SGSM1, SH3PXD2A, SHANK2, SHC3, SHISA9, SHOC1, SIPA1L3, SLC24A2, SLC35F3, SLC5A4, SLC8A3, SLIT1, SLIT3, SNAP91, SNED1, SNTG2, SPIDR, SPRED1, SPRED2, SPTBN4, SRRM2, SRRM3, ST6GAL2, STMN1, STRADB, STXBP5, SUFU, SUMF1, SUSD4, SV2B, SYN3, SYNPR, TBL1XR1, TIAM1, TJP1, TMEM108, TMTC2, TNRC18, TNRC6A, TNRC6B, TOP6BL, TRPM3, TSBP1, TTC6, TTC9B, TUBA1B, UBE3A, UNC13C, VPS13D, VPS53, VWA3A, VWC2, WSB1, WWOX, ZFYVE28, ZNF804B, ZPBP
Column: 41586_2025_9534_MOESM3_ESM.xlsx-Supplementary_Table_15-Unnamed_72

Paper: PMC12589125 (part 7 of 14)
